Paper: PMC5523401
Source: Rummagene, which extracts columns of genes from supplementary tables. Genes are given as human symbols even where the study used another organism, and not in the table's order.

Column: MI2017-2450401.nxml--Cytokine_levels_pg_mL; MI2017-2450401.nxml--Statistical_values
Genes (7): ESR1 IL1B IL22 IL17A IL6 CRP IL10
